Paper: PMC10928159
Gene lists read by software from the paper's tables and supplementary files (Rummagene). Names were converted to human gene symbols, whatever the organism studied; row order is not kept.

Column: 41420_2024_1893_MOESM1_ESM.xlsx-Sheet1-Unnamed_2
Genes (56): TICAM1, OCRL, LDHA, ASPH, AP2B1, ATF7IP, WDR24, ABL1, UBL7, HSP90AA1, STAT3, AK4, DUSP19, ABCF2, OPLAH, RPS13, ZNRF2, RNF6, STAT1, DBN1, CALB2, PKN2, ACTA2, SMARCA4, PRPSAP2, PARP16, KIF11, ARFIP2, ARPC5, OXSM, TMEM33, GAPDH, DFFA, TMEM256, TUBA4A, PKN1, HSPA8, AURKB, ZYX, RPS28, ABL2, USP7, PFN2, PHF3, AK2, ZNF496, HSPA14, ATP6V1B2, ATP6V1E1, ALG5, MACF1, PEX19, NLRP3, PIN4, NQO2, FBXL16
